Source: Rummagene, which extracts columns of genes from supplementary tables. Genes are given as human symbols even where the study used another organism, and not in the table's order.

Genes (12): AACS AP4E1 CTSV ELAVL4 KCNMA1 MTCL2 MYO1F PDE4C PPP1R18 SHANK2 SLC43A3 TESK2
Column: 13148_2016_218_MOESM4_ESM.docx-0-UCSC_RefGene

Genes (12): AMPH BCL2L14 CSAD DNAH12 DNAH7 EEF1E1 GRID2IP HOXA2 HSD17B2 LINGO1 RIMBP2 SIGLEC12
Column: 13148_2016_218_MOESM3_ESM.docx-0-UCSC_RefGene

Paper: PMC4857425
